Gene lists read by software from the paper's tables and supplementary files (Rummagene). Names were converted to human gene symbols, whatever the organism studied; row order is not kept.

Genes (333): ABCB5 ABTB3 ACTMAP ACYP1 ADAMTS15 ADGRA1 ADGRG6 ADSS1 AFG3L2 AGAP4 AHCTF1 AHNAK2 AKAIN1 ALS2CL AMIGO3 ANKRD53 ANKRD54 APEX1 APOB ARHGAP8 ARHGEF40 ARMC2 ARMC9 ARRDC1 ATF5 BCHE BDP1 BRI3 BRPF1 BTBD18 BTNL8 C11orf42 C13orf46 C1QTNF12 C6orf132 CCDC197 CCDC40 CDH5 CDKN2B CDS1 CEBPZ CEL CEP295 CHRNA3 CHRNE CHSY1 CLTCL1 CNKSR1 CR1L CRACR2A CRMP1 CTSA CTSE CTU2 CYP2A13 DCAKD DDB1 DDX56 DEFB109B DHX37 DIDO1 DNAI3 DNAI7 DNAJC27 DNTTIP2 DSCAML1 DTX4 E2F8 EFCAB12 EFCAB14 EGLN1 EIF3G EIF4ENIF1 ENGASE EPHA10 EPHB2 EPS8L2 ERICH6 EXOC3L2 FADS6 FAM135A FAM151A FAM169A FAM236D FAM47A FAM90A20 FBXL13 FHOD3 FLG FMN1 FOXO3B FSTL4 FZD5 GALNT3 GIPC3 GNRHR GOLGA6L10 GOLGA6L2 GOLGA6L22 GOLGA6L4 GPR87 GSK3B GYPB HABP2 HAO2 HDAC7 HLA-A HLA-B HLA-C HLA-DQA1 HLA-DQB1 HLA-DRB1 HNRNPCL4 HOMEZ HPR HS1BP3 IFITM3 IGF1 IGSF10 IL4 IMPG1 IMPG2 INTS4 IRAK1 KDM2B KDM4A KIF13A KIF18B KRT7 KRTAP10-6 KRTAP2-2 KRTAP4-3 KRTAP4-7 KRTAP5-3 KRTAP5-5 KRTAP5-7 LAX1 LCT LFNG LGALSL LHX6 LILRA6 LILRB3 LOC100653133 LOC102724197 LOC102724250 LOC102724971 LOC105370092 LOC107984876 LOC107987371 LOC107987372 LOC112267908 LOC112268317 LOC124900275 LOC124900374 LOC124903217 LOC124903229 LOC124903571 LOC124903759 LOC124904103 LOC124904605 LOC124905153 LOC124905330 LOC124905331 LOC124905352 LOC124905368 LOC124907874 LOC124908048 LRP3 LRRC3 LRRC37A2 LRRC4B LYSMD4 MADD MAMDC2 MAP3K20 MAP3K7 MCAM MDC1 MET METTL14 MGA MGAT4D MICAL3 MKI67 MORN1 MT-ATP6 MT-CO1 MT-CO3 MT-CYB MT-ND3 MTFR1L MTHFD1 MUC16 MUC19 MUC21 MUC4 MUC6 MUC8 MYO1A MYO3A MYO7B NAPRT NBPF10 NBPF14 NBPF8 NDFIP2 NDUFA7 NDUFAF5 NET1 NHSL1 NLRP2 NOMO1 NOMO2 NOTCH2NLC NPC1L1 NPIPA3 NPRL3 OAZ3 OPHN1 OR4K15 OR4Q3 OR5B21 OR9G4 OSBPL10 OSBPL8 P2RY4 PAPOLG PCARE PCBP3 PCSK4 PCSK7 PDE11A PDE5A PDE8A PEX5 PHYKPL PIGL PLEKHH3 PMS2 PON1 PPIAL4F PPP1R2 PPP1R9A PRAMEF9 PRB2 PRDM13 PRKN PSMB11 PSME4 PTCHD3 PTPRZ1 QTGAL RALGAPA2 RASA4B RASSF2 RBM33 RCVRN REPIN1 RGS12 RHPN2 RNF112 RSRC1 RTN2 SCO2 SDC3 SDK1 SEMA3A SETD5 SETD6 SHC2 SIGLEC15 SIM2 SIPA1 SIRAL2 SLC12A5 SLC22A1 SLC2A9 SLC37A1 SLC47A2 SNRPF SNUPN SNX19 SORD SOX21 SOX5 SP8 SPDYE21 SPG7 SPTBN1 TAS2R43 TBC1D28 TBC1D3 TBC1D3B TBC1D3E TBC1D3I TCF3 TCF7 TDRD3 THAP8 THEM5 TLX3 TMEM119 TNFAIP3 TNFRSF10A TNS3 TRO TRPM3 TSC22D4 TSSC4 TTLL11 TTLL3 TUBB8B TULP2 USP17L1 USP47 USP50 VAV3 VAX2 VSIG10L2 YLPM1 ZCCHC2 ZFR2 ZNF19 ZNF324 ZNF407 ZNF439 ZNF467 ZNF598 ZNF66 ZNF705G ZNF836 ZXDA
Column: 41598_2025_19453_MOESM1_ESM.xlsx-EHE_001_SNV-Gene

Genes (323): ABCC3 ABCC6 ACP4 ACY1 ADAMTS1 ADH5 AKR1C1 ALDOB ALPI AMDHD2 ANGPTL3 ANKLE2 ANKRD26 ANKRD33 AOAH AP1G2 APOBEC2 ARAP2 ARHGAP33 ARHGAP45 ARID1B ASB16 ATP13A5 ATRNL1 BRD10 BRD2 C1orf87 C2orf72 CAPN3 CATSPERT CBX4 CCDC166 CD34 CD63 CD93 CDC42BPA CDH6 CEL CELSR1 CHD6 CHMP1A CHRNA9 CHSY1 CHTF18 CKAP4 CLCN5 CLDN8 CNP CNST CNTNAP3 COL11A1 COL15A1 COL5A1 COL5A2 COL7A1 COQ2 COX10 CPA2 CPLANE1 CRTC3 CSN3 CTSA CTSD CTU2 CYB5R5 DAPK2 DCBLD1 DCT DDX60L DEFB109B DENND6A DNAH7 DOCK7 DOP1A DSEL DSPP EIF4G1 EPHA6 EPHA8 EPHB1 ERGIC3 ERVFRD-1 EVPL FAM90A9 FAR1 FIBCD1 FOXG1 FRS3 GANC GAPVD1 GIGYF2 GIPC3 GIT1 GOLGA6L10 GPRC5C GSTA3 GTF2H2 HACL2 HAPLN3 HECTD4 HLA-B HLA-C HLA-DQA1 HLA-DRB1 HP HRCT1 ICE2 IL1RAP ILK JADE2 JAKMIP3 KANSL2 KCNJ1 KIF26B KLHL9 KMT2A KRTAP10-6 KRTAP16-1 KRTAP19-7 KRTAP2-2 KRTAP4-7 KRTAP9-6 LAMA2 LAMA5 LARP1 LILRB3 LINC02798 LOC102723382 LOC102724117 LOC102724197 LOC102724250 LOC105373397 LOC105375116 LOC105377864 LOC105379417 LOC107987042 LOC107987371 LOC107987372 LOC112267908 LOC112268317 LOC124900163 LOC124900372 LOC124900647 LOC124900998 LOC124901807 LOC124902215 LOC124902565 LOC124903217 LOC124903229 LOC124903759 LOC124904789 LOC124905330 LOC124905331 LOC124905352 LOC124905368 LOC124908048 LRIG3 LRRC37A2 LSG1 LTBP2 LY6H LYST MAP2K4 MAP3K1 MAP3K10 MED15 MICAL3 MRAP2 MT-ATP6 MT-CO1 MT-CYB MT-ND1 MT-ND2 MT-ND4 MTUS1 MUC12 MUC17 MUC19 MUC21 MUC3A MUC4 MUC5B MUC6 MUC8 MUSTN1 MYO15B MYO18B MYOG MYOT NACAD NANOS1 NDRG1 NHS NLRP9 NOTUM NPIPA3 NPIPB12 NUGGC OPRD1 OR2AG1 OR4M2B OR4Q3 OTUD7A P2RY4 PACS1 PALD1 PARP9 PBXIP1 PCARE PDIA5 PDLIM2 PEBP1 PEX5 PHGDH PKD2L2 PLXNA1 PML POU3F1 PPIAL4F PPIP5K2 PRAMEF9 PRODH PSMD9 PTPN13 PTPRZ1 PWWP2B PZP QTGAL RASA4B RFC4 RGS12 RIN3 RMND5B RP1L1 RPH3AL RPL23 RPTN RSPH10B RWDD3 SAXO1 SEPTIN9 SERF2 SERPINA9 SHANK1 SHB SHC3 SHPK SIGLEC14 SKOR1 SLC10A2 SLC22A1 SLC26A6 SLC35A4 SLC35B2 SLC37A1 SLC39A11 SLC45A2 SLC6A15 SOHLH1 SORBS3 SP9 SPACA9 SPATA25 SPTB SRCIN1 STK11 SYNE2 SYNGAP1 TAB3 TAF1D TANC1 TBC1D10B TBC1D24 TBC1D31 TBC1D3B TBC1D3E TBC1D3I TBX6 TCF3 TCHHL1 TCN2 TENM4 TERB1 THEM5 THOC5 TIAM2 TMEM86A TMPRSS9 TMX3 TNRC6C TOGARAM2 TP53INP1 TRPM4 TSTD2 TUBGCP2 TULP1 TXNDC2 TYRP1 UBA1 UBXN10 UBXN11 UMAD1 USP17L1 USP17L11 USP24 USP40 USP54 UTF1 VEPH1 VPS26B WDR11 WNK3 WNK4 XIRP1 ZAN ZBTB32 ZFYVE26 ZFYVE28 ZNF648 ZNF705G ZNF785 ZNF83 ZSCAN5B
Column: 41598_2025_19453_MOESM1_ESM.xlsx-EHE_036_SNV-GENE

Genes (335): AAGAB ABCA2 ABCC8 ABCG8 ABTB2 ACTL10 ADAMTS19 ADCY2 AGAP3 AIFM1 AMZ1 ANAPC16 ANKAR ANKRD62 ANKRD63 ANTXRL APC2 ARG2 ARHGEF10L ARHGEF3 ARID1B ARL14EPL ARVCF ASTN2 ATP2B3 ATP8B4 BIN1 BPIFA3 BTD CACNB4 CAMK2D CAMTA1 CAPN6 CASZ1 CAVIN2 CCDC175 CCDC197 CCDC88C CCDC93 CDH23 CEL CELA2A CFAP54 CHMP1A CIT CLCNKA CLEC11A CLNK CMYA5 COG6 COL4A5 COL5A1 CPT1C CRACR2A CRYBG2 CSN1S1 CTC1 CTSA CTSZ CTU2 DENND4B DES DHX57 DMWD DNAH6 DNAH8 DNAJA4 DOCK1 DOCK7 DSC3 DSPP DST DUSP23 DYNC2H1 EDRF1 EGFLAM ELFN2 ELP2 EMC1 EML6 ENOSF1 EPSTI1 F7 FABP4 FAM47A FAT1 FBXO41 FBXO7 FCRL5 FMNL2 FNBP1L FRMD4A GABRR1 GAN GIPC3 GLB1L3 GNL2 GOLGA6C GOLGA6L10 GOLGA6L9 GPN2 GPNMB GPR108 GPRIN2 GRID2 GSTT2 GTF2H2 GTSE1 HLA-B HLA-C HLA-DQA1 HLA-DRB1 HRCT1 HRNR HSPD1 IFI44 IGDCC3 IGSF9B ISOC2 ITGA8 ITIH2 KCNA7 KCNT1 KIF16B KIF7 KRABD3 KRT79 KRTAP1-5 KRTAP10-6 KRTAP10-7 KRTAP2-2 KRTAP4-4 KRTAP4-7 KRTAP5-5 KRTAP9-6 KRTAP9-8 L3HYPDH LCN12 LCTL LDB2 LDHD LILRA6 LIMS1 LOC100653133 LOC102724117 LOC102724197 LOC102724250 LOC102724971 LOC105370092 LOC105375816 LOC105377864 LOC105379417 LOC105379561 LOC107983989 LOC107987372 LOC112267908 LOC112268317 LOC124900163 LOC124900372 LOC124900647 LOC124900998 LOC124902313 LOC124902565 LOC124903217 LOC124903229 LOC124903759 LOC124903828 LOC124904103 LOC124904605 LOC124904607 LOC124905331 LOC124905368 LOC124908048 LOXHD1 LRRC37A2 LRRC52 LYVE1 MCOLN1 MEOX1 METTL27 MICAL2 MNX1 MPHOSPH8 MSH6 MSRB2 MT-ATP6 MT-CYB MTTP MUC1 MUC12 MUC19 MUC21 MUC3A MUC4 MUC6 MUC8 MX2 MYB MYO1C MYO5C MYO7B NAALADL1 NDUFA9 NIPBL NPAS3 NPIPA3 NPIPA8 NR3C2 NT5C NT5DC1 NUP107 NUP205 NUP88 OAS3 OBSCN OBSL1 OGFOD1 OR11H2 OR2M2 OR2W1 OR4Q3 OR6Y1 OR8G3 OSBPL2 PCBP3 PCDHA9 PDGFRB PDS5B PER3 PEX5 PGAP3 PGS1 PIK3CD PITRM1 PLA2G2F PLB1 PLCB1 PLEKHG4B PNMA6E POLH PON1 POTEB POTEI PPIAL4F PPL PRAMEF15 PRAMEF9 PRODH PRPF40B PRRC2C PRRT1B PSKH2 PTPN14 PTPRE QTGAL RABGEF1 RAPGEF6 RBFA RFX2 RHOBTB1 RIMBP2 RNF224 RPGR RREB1 RTN2 RYK SCN2A SHC2 SIGLEC1 SLC10A1 SLC16A3 SLC22A1 SLC22A9 SLC25A31 SLC37A1 SLC38A2 SLC6A18 SLITRK1 SMG6 SMIM3 SPINDOC SRSF4 STX11 STXBP2 SULT2A1 SVEP1 SVOPL SYNE3 TAF6L TAS2R43 TBC1D3 TBC1D30 TBC1D3E TBC1D3I TBCD TEP1 TEX13B TGS1 THAP12 THEM5 TMC2 TMC5 TMEM74B TNK2 TRIM32 TRIM7 TRIP6 TSC2 TSHZ1 TTN TXNDC2 UNC13D UPF3A USP17L18 USP17L19 USP17L22 UVSSA VCL VPS13C VSX2 VWA1 ZAN ZBTB7A ZDHHC1 ZFYVE1 ZNF185 ZNF264 ZNF37A ZNF433 ZNF442 ZNF469 ZNF687 ZNF71 ZNF721 ZSCAN32
Column: 41598_2025_19453_MOESM1_ESM.xlsx-EHE_053_SNV-Gene

Genes (448): ABCA9 ABCG8 ABLIM3 ACADSB ACAN ACSM4 ACTN2 ADAMTS8 ADGRF5 AFAP1L1 AGPAT3 AKAP9 ALAS1 ALDH2 ALX4 ANAPC5 ANKAR ANKRD2 ANKRD36B ANKRD36C ANO1 APBB2 APOC3 APOO AQP12B ARAP1 ARHGAP32 ARHGEF2 ARID4B ARNT ASIC1 ATG7 ATP10B ATP11A ATP1A1 ATXN2 BCAM BDKRB1 BMP2 BTBD6 C1GALT1C1L CA3 CABP4 CAPN15 CATSPERE CBX4 CCDC148 CCDC171 CCNB1 CCNJL CD79A CDH18 CDH4 CEP170B CEP250 CEP95 CFAP46 CHMP1A CHST8 CHSY1 CHTF18 CIMIP2C CLMN CLSTN2 CMYA5 CNTNAP3B COL28A1 COL4A2 COL7A1 COPZ2 CORIN CPSF4L CRAT CREB3L3 CROT CRYBG2 CRYBG3 CSMD2 CTSA CUBN CXXC4 DBF4 DDX51 DEDD2 DEFB105B DEPDC5 DGKK DHDDS DIDO1 DISP2 DLGAP2 DNAH3 DNAH7 DOCK1 DOCK6 DSP DUSP26 DZIP3 EAF1 ECT2L EFHB EHHADH EIF3G EML4 EN2 EPPK1 ERICH6 ERVK3-1 ESYT1 ETV3L EXOC3L2 EXOSC1 FAM117B FAM135A FAM234A FAM90A26 FAM9C FASTKD1 FAXC FBXO41 FCGR3A FHL1 FKBP4 FLT3LG FNDC5 FTCD FURIN GCC2 GCFC2 GEMIN5 GIPC3 GJA9 GJB3 GLMP GNLY GOLGA6L9 GP5 GPLD1 GPR108 GSAP GTF2H2 H6PD HCFC2 HES5 HLA-A HLA-B HLA-C HLA-DQA1 HLA-DRB1 HNRNPCL4 HOXB9 HPS6 HUWE1 IL13RA2 IL17A IL17RE IL23A INF2 ITGA3 ITPKB JAKMIP3 KCNG4 KCNQ2 KCTD7 KDM4B KHDRBS3 KIDINS220 KIF26A KLHDC7B KLHL17 KLHL7 KRABD3 KRTAP10-6 KRTAP2-2 KRTAP4-16 KRTAP4-3 KRTAP4-7 KRTAP9-6 LANCL3 LETM1 LGALS9 LILRA6 LILRB3 LIPE LIPJ LOC100653133 LOC102724197 LOC102724250 LOC105370092 LOC105375112 LOC105377864 LOC105379417 LOC105379554 LOC107985149 LOC107987371 LOC107987372 LOC112267908 LOC112268317 LOC124900290 LOC124900647 LOC124900995 LOC124900998 LOC124901163 LOC124901643 LOC124902528 LOC124902565 LOC124903090 LOC124903219 LOC124903229 LOC124903619 LOC124903759 LOC124905153 LOC124905330 LOC124905331 LOC124905368 LOC124905962 LOC124907867 LOC124907874 LOC124908048 LONP2 LRBA LRRC37A2 LTBP3 MACROD2 MAGEA9B MAGEC1 MAP4 MAPK13 MAPK14 MDN1 MED16 MEGF8 MRTFA MS4A5 MSH5 MST1 MT-ATP6 MT-ATP8 MT-CYB MT-ND2 MT-ND3 MT-ND4 MTHFD1L MUC12 MUC16 MUC21 MUC4 MUC6 MUC8 MYH4 MYO16 MYO1C MYT1L NAA16 NADSYN1 NCAPG2 NCKAP5 NDST2 NECTIN2 NOTCH1 NPAS2 NPIPA3 NPIPB3 NRG2 NRIP2 NSUN4 NSUN5 OR1L8 OR2C3 OR2T2 OR2T35 OR4Q3 OTOG OTOL1 OTULIN PACS1 PACS2 PADI2 PALM2AKAP2 PAPOLA PBRM1 PCARE PDE3A PDE8A PELP1 PER3 PEX5 PFN4 PIEZO1 PIGO PIK3C2A PIPOX PLA2G2C PLEKHH3 PLEKHM2 PLXNC1 POMK POTEF PPHLN1 PPIAL4F PPID PPIL2 PPM1D PPM1J PPM1N PPP2R1B PRAMEF13 PRAMEF9 PRB3 PREX2 PRR18 PRR5 PSD4 PTCH1 PTGES PTPN13 PTPN20 PXDNL QRICH2 QTGAL RASA4B RBFOX3 RECQL4 REX1BD RGPD8 RGSL1 RLN2 RNF186 ROR1 RPN2 RPRD2 RUNDC3B RYK SAMD1 SCN1A SCUBE1 SCUBE2 SCYL1 SEC24C SERPINB12 SESTD1 SETD4 SH3RF2 SH3TC1 SHANK3 SHC2 SHISA9 SHQ1 SIPA1L3 SKIDA1 SLA2 SLAMF6 SLC19A3 SLC22A1 SLC25A37 SLC26A1 SLC27A6 SLC33A2 SLC37A1 SLC46A2 SLCO1B1 SMIM40 SNX29 SPAG6 SPATA31A3 SPTBN5 SRRM5 SSH3 SSX7 STK11 STRC SUDS3 SVOPL SWT1 SYN3 SYNM TACC2 TAF11L12 TAF11L14 TAF4 TAFA5 TAPBP TARBP1 TBC1D10B TBC1D3 TBC1D3E TBC1D3I TCF4 TCF7L2 TENM4 TEX47 THADA THEM5 TK1 TMEM132E TMEM196 TNS2 TNS3 TOGARAM2 TOR1AIP1 TRAK2 TRIM50 TRIM66 TRPV3 TTBK2 TTC21A TTI1 TTLL11 TTLL6 TTN UBXN10 UCKL1 UGGT2 UGT1A6 UMAD1 UPF3A URGCP USH1C UTP25 VEGFD VWA5B1 VWA8 WASHC1 WASHC2C WDR62 WNT11 YBX2 ZBED3 ZBTB46 ZC3H18 ZC3H4 ZFP2 ZFP64 ZFPL1 ZKSCAN5 ZNF316 ZNF341 ZNF469 ZNF692 ZNF705D ZNF705G ZNF777 ZNF782 ZNF862 ZNF865 ZNF888 ZNF93 ZXDA
Column: 41598_2025_19453_MOESM1_ESM.xlsx-EHE_061_SNV-Gene

Genes (72): ACOT1 ALG1L2 ANKRD36 ARL17B BTNL3 BTNL8 CD55 CHODL CNTNAP4 COL23A1 CROCC CSMD1 CSTPP1 DOCK5 DUSP22 DYNC2I2 EXD3 FAM149A FAM90A26 FKBP5 GALNTL6 GDAP1 GOLGA8A GOLGA8B GPRIN2 GSTM1 GSTM2 GUCY1A2 HEATR4 HLA-DRB5 IFT52 IKBKB ITPRID1 KCNJ18 LCE3B LCE3C LOC124900189 LOC124900386 LOC124903442 MACROD2 MAGT1 MAP2K3 METAP1D MIPOL1 MLIP MUC12 MUC3A NBPF1 NRG1 PCCB PCDH15 PCDHB7 PDLIM3 PDPR PPP3CA PSG4 PSG5 PSG9 RHEX RIMS1 RRP7A SESTD1 SIRPB1 SIRPD SLC20A2 SMAD1 SPINK14 THSD4 TMEM192 TPH2 TPTE WWOX
Column: 41598_2025_19453_MOESM2_ESM.xlsx-EHE_001_CNV-Gene

Genes (86): ACOT1 ADAMTSL1 ADORA2B ALG1L2 ANKRD36 BCAR3 BTNL3 BTNL8 CCSER1 CDK11A CFDP1 CHST6 CIMIP6 CLCN3 CNTNAP4 COL23A1 CPNE4 CROCC CSMD1 CYP2A6 CYP2A7 DOCK5 DYNC2I2 EXD3 EYS FAM90A26 FCGR2A FCGR2C FCGR3A FCGR3B GALNTL6 GDAP1 GPRIN2 GSTM1 GSTM2 HEATR4 HLA-DRB5 IFT52 KCNJ18 LCE3B LCE3C LHFPL6 LOC124900386 LOC124903442 LRRC27 MAGT1 MAP2K3 MIPOL1 MRGPRX1 MUC3A NBPF1 NEK1 NRG1 OR2T10 OR2T11 OR2T2 OR4K1 OR4K2 OR4K3 OR4K5 OR4M1 OR4N2 OR4Q3 OSBPL10 PCDH15 PCDHB7 PDLIM3 PDPR PLPP4 PSG4 PSG5 PSG9 RHD RNF38 RSRP1 SIGLEC14 SIGLEC5 SIRPB1 SIRPD SLC4A10 SMAD1 SPOCK1 TMEM170A TMEM192 TPH2 TPTE
Column: 41598_2025_19453_MOESM2_ESM.xlsx-EHE_036_CNV-Gene

Genes (92): ACOT1 ARL17B BTNL3 BTNL8 CCSER1 CFH CFHR1 CFHR3 CLPS CLPSL1 CNTNAP4 COL23A1 CROCC CRPPA DOCK5 DPP6 DUSP22 EXD3 EXOC2 EYS FAM193A FAM90A26 FCGR2A FCGR2C FCGR3A FCGR3B FKBP5 FRG2C FXN GAS6 GDAP1 GPRIN2 GSTM1 GSTM2 HEATR4 HLA-DRB5 IHO1 IKBKB KCNJ18 LCE3B LCE3C LHFPL5 LHFPL6 LOC124900386 LOC124903442 LRRC27 MALL MAP2K3 MAP3K21 MIPOL1 MLIP MRGPRX1 MTLN MUC12 MUC3A MYO9A MZT2B NBPF1 NPHP1 NRG1 OPCML OR52N1 OR52N5 OR56B2 OSBPL10 PCDHB7 PCNX2 PDLIM3 PDPR PDSS1 RNF144B SCAPER SIRPB1 SIRPD STEAP2 SYT14 TJP2 TMEM192 TMEM255B TPH2 TPTE TRAPPC9 TRIM5 TSPAN8 TUBA3E UGT2B28 WWOX ZDHHC11B ZNF490 ZNF57 ZNF717 ZNF718
Column: 41598_2025_19453_MOESM2_ESM.xlsx-EHE_053_CNV-Gene

Genes (82): ACOT1 ADAMTSL1 ALG1L2 ATP9B BCAR3 CNTNAP4 COL23A1 CPNE4 CROCC CTNNA3 CYP3A43 DCLK1 DIP2B DUSP22 ERVV-1 ERVV-2 EXD3 EYS FAM90A26 FRG2C FSTL5 FXN GALNTL6 GPRIN2 GRID2 GSTM1 GSTM2 HEATR4 HLA-DRB5 IFT52 IMMP2L KCNIP1 LCE3B LCE3C LHFPL6 LINGO2 LOC124900386 LOC124903442 LRMDA MAGT1 MAP2K3 MIPOL1 MUC12 MUC3A MZT2B NBPF1 NRG1 OR4C11 OR4C6 OR4K1 OR4K2 OR4K3 OR4K5 OR4M1 OR4N2 OR4Q3 OR4S2 OR56B1 PCCB PDLIM3 PIGU RIMS1 RNF144B SCAP SCN3A SIRPB1 SIRPD SLC20A2 SMG6 SPRY3 THSD4 TJP2 TLN2 TMEM192 TMLHE TPH2 TPTE TRIM5 TUBA3E ZDHHC11B ZNF626 ZNF717
Column: 41598_2025_19453_MOESM2_ESM.xlsx-EHE_061_CNV-Gene

Genes (80): ACOT1 ALG1L2 ANKRD36 ARL17B BCAR3 BTNL3 BTNL8 CCSER1 CNTNAP4 COL23A1 CPNE4 CROCC DOCK5 DUSP22 EXD3 EYS FAM90A26 FCGR2A FCGR2C FCGR3A FCGR3B FKBP5 FRG2C FXN GALNTL6 GDAP1 GPRIN2 GSTM1 GSTM2 HEATR4 HLA-DRB5 IFT52 IKBKB KCNJ18 LCE3B LCE3C LHFPL6 LRRC27 MAGT1 MAP2K3 MIPOL1 MLIP MRGPRX1 MUC12 MUC3A MZT2B NBPF1 NRG1 OR4K1 OR4K2 OR4K3 OR4K5 OR4M1 OR4N2 OR4Q3 OSBPL10 PCCB PCDH15 PCDHB7 PDLIM3 PDPR PSG4 PSG5 PSG9 RIMS1 RNF144B SIRPB1 SIRPD SLC20A2 SMAD1 THSD4 TJP2 TMEM192 TPH2 TPTE TRIM5 TUBA3E WWOX ZDHHC11B ZNF717
Column: 41598_2025_19453_MOESM2_ESM.xlsx-Overlapping_CNVs-Gene

Genes (26): CD44 COL1A1 COL1A2 COL4A3 COL4A4 COL6A1 COL6A2 COL6A3 COL9A2 HSPG2 ITGA1 ITGA11 ITGA4 ITGA7 ITGB7 LAMA1 LAMA2 LAMC3 SDC1 SPP1 SV2A THBS1 THBS2 THBS4 TNC TNXB
Column: 41598_2025_19453_MOESM4_ESM.xlsx-DEG_Overlap-_ECM_Interaction-name

Genes (49): AREG CHRM2 COL1A1 COL1A2 COL4A3 COL4A4 COL6A1 COL6A2 COL6A3 COL9A2 CREB3L1 CSF1R EGFR EREG FGF1 FGF5 FGF7 GNG2 HGF IL2RB IL7R IRS1 ITGA1 ITGA11 ITGA4 ITGA7 ITGB7 LAMA1 LAMA2 LAMC3 LPAR1 LPAR3 NGF NGFR NR4A1 OSMR PDGFRA PDGFRB PGF PRLR SPP1 SYK THBS1 THBS2 THBS4 TLR2 TNC TNXB VEGFA
Column: 41598_2025_19453_MOESM4_ESM.xlsx-DEG_Overlap-_PI3K-name

Genes (33): COL1A1 COL1A2 COL4A3 COL4A4 COL6A1 COL6A2 COL6A3 COL9A2 EGFR HGF ITGA1 ITGA11 ITGA4 ITGA7 ITGB7 LAMA1 LAMA2 LAMC3 MAPK10 MYLK PAK1 PDGFRA PDGFRB PGF SHC4 SPP1 THBS1 THBS2 THBS4 TLN2 TNC TNXB VEGFA
Column: 41598_2025_19453_MOESM4_ESM.xlsx-DEG_Overlap-_Focal_Adhesions-name

Genes (27): ANK2 CD44 COL1A1 COL1A2 DCN EGFR ESR1 FZD7 HGF HSPB2 HSPG2 LUM PAK1 PLCE1 PTPN6 SDC1 SDC2 THBS1 TIAM1 TIMP3 TLR2 TWIST1 VEGFA WNT16 WNT5A WNT5B WNT7B
Column: 41598_2025_19453_MOESM4_ESM.xlsx-DEG_Overlap-_Proteoglycans-name

Genes (19): AREG BMPR1A CCN2 CDH1 FGF1 FZD7 GLI2 ID2 LEF1 NKD2 RASSF6 SNAI2 TCF7 TEAD3 WNT16 WNT5A WNT5B WNT7B WWC1
Column: 41598_2025_19453_MOESM4_ESM.xlsx-DEG_Overlap-_Hippo_Pathway-name

Genes (34): CD36 CD44 COL1A1 COL1A2 COL4A3 COL4A4 COL6A1 COL6A2 COL6A3 COL9A2 COL9A3 HMMR HSPG2 ITGA1 ITGA11 ITGA2B ITGA4 ITGA5 ITGA7 ITGB3 ITGB6 ITGB7 LAMA1 LAMA2 LAMC3 SDC1 SPP1 SV2A THBS1 THBS2 THBS4 TNC TNXB VTN
Column: 41598_2025_19453_MOESM4_ESM.xlsx-Tumors-ECM_Receptor_Interaction-name

Genes (79): AREG BCL2 BCL2L11 BDNF BRCA1 CCNE1 CCNE2 CHRM2 COL1A1 COL1A2 COL4A3 COL4A4 COL6A1 COL6A2 COL6A3 COL9A2 COL9A3 CREB3L1 CSF1R CSF3R EGFR EIF4EBP1 ERBB3 ERBB4 EREG FGF1 FGF5 FGF7 FGFR2 FGFR3 FGFR4 FLT3LG GHR GNG11 GNG2 GNG7 HGF IL2RB IL7R INSR IRS1 ITGA1 ITGA11 ITGA2B ITGA4 ITGA5 ITGA7 ITGB3 ITGB6 ITGB7 JAK3 LAMA1 LAMA2 LAMC3 LPAR1 LPAR2 LPAR3 MAGI2 NGF NGFR NR4A1 OSMR PDGFRA PDGFRB PGF PIK3AP1 PIK3R1 PRLR SPP1 SYK THBS1 THBS2 THBS4 TLR2 TNC TNXB TP53 VEGFA VTN
Column: 41598_2025_19453_MOESM4_ESM.xlsx-Tumors-_PI3K_Signaling_Pathway-name

Genes (48): ACTG1 BCL2 CAV1 COL1A1 COL1A2 COL4A3 COL4A4 COL6A1 COL6A2 COL6A3 COL9A2 COL9A3 EGFR FLNC HGF ITGA1 ITGA11 ITGA2B ITGA4 ITGA5 ITGA7 ITGB3 ITGB6 ITGB7 JUN LAMA1 LAMA2 LAMC3 MAPK10 MYLK PAK1 PDGFRA PDGFRB PGF PIK3R1 PPP1R12B RAC3 SHC4 SPP1 THBS1 THBS2 THBS4 TLN2 TNC TNXB VAV1 VEGFA VTN
Column: 41598_2025_19453_MOESM4_ESM.xlsx-Tumors-_Focal_Adhesion-name

Genes (46): ACTG1 ANK2 ANK3 CAV1 CD44 COL1A1 COL1A2 DCN EGFR ERBB3 ERBB4 ESR1 FAS FLNC FZD1 FZD7 HGF HSPB2 HSPG2 ITGA5 ITGB3 ITPR1 LUM MAPK12 MAPK13 PAK1 PIK3R1 PLCE1 PPP1R12B PTPN6 SDC1 SDC2 THBS1 TIAM1 TIMP3 TLR2 TP53 TWIST1 VAV1 VEGFA VTN WNT10B WNT16 WNT5A WNT5B WNT7B
Column: 41598_2025_19453_MOESM4_ESM.xlsx-Tumors-_Proteoglycans_in_Cancer-name

Genes (36): ACTG1 AREG AXIN2 BIRC5 BMP8A BMP8B BMPR1A CCN2 CDH1 DLG3 FGF1 FZD1 FZD7 GLI2 ID2 ITGB2 LEF1 LLGL2 NF2 NKD1 NKD2 PARD6B PATJ RASSF6 SERPINE1 SMAD7 SNAI2 TCF7 TEAD3 TGFB3 WNT10B WNT16 WNT5A WNT5B WNT7B WWC1
Column: 41598_2025_19453_MOESM4_ESM.xlsx-Tumors-_Hippo_Pathway-name

Genes (33): CD44 COL1A1 COL1A2 COL4A3 COL4A4 COL4A5 COL4A6 COL6A1 COL6A2 COL6A3 COL9A2 HSPG2 ITGA1 ITGA11 ITGA3 ITGA4 ITGA7 ITGB7 ITGB8 LAMA1 LAMA2 LAMB3 LAMC3 RELN SDC1 SPP1 SV2A THBS1 THBS2 THBS4 TNC TNXB VWF
Column: 41598_2025_19453_MOESM4_ESM.xlsx-Cells-_ECM_Receptor_Interaction-name

Genes (85): AKT2 ANGPT1 ANGPT2 AREG CHRM2 COL1A1 COL1A2 COL4A3 COL4A4 COL4A5 COL4A6 COL6A1 COL6A2 COL6A3 COL9A2 CREB3L1 CREB5 CSF1R CSF3 DDIT4 EFNA1 EFNA2 EGFR EREG FGF1 FGF5 FGF7 FLT1 FLT4 GNG2 GNG4 GNGT2 HGF IGF2 IL2RB IL3RA IL7R IRS1 ITGA1 ITGA11 ITGA3 ITGA4 ITGA7 ITGB7 ITGB8 KDR KIT LAMA1 LAMA2 LAMB3 LAMC3 LPAR1 LPAR3 LPAR5 LPAR6 MYB NGF NGFR NOS3 NR4A1 OSMR PCK2 PDGFB PDGFC PDGFRA PDGFRB PGF PIK3R2 PIK3R3 PPP2R2B PPP2R2C PRLR RELN SPP1 SYK TEK THBS1 THBS2 THBS4 TLR2 TLR4 TNC TNXB VEGFA VWF
Column: 41598_2025_19453_MOESM4_ESM.xlsx-Cells-_PI3K_Signaling_Pathway-name

Genes (51): AKT2 COL1A1 COL1A2 COL4A3 COL4A4 COL4A5 COL4A6 COL6A1 COL6A2 COL6A3 COL9A2 EGFR FLT1 FLT4 HGF ITGA1 ITGA11 ITGA3 ITGA4 ITGA7 ITGB7 ITGB8 KDR LAMA1 LAMA2 LAMB3 LAMC3 MAPK10 MYL9 MYLK MYLK2 MYLK4 PAK1 PDGFB PDGFC PDGFRA PDGFRB PGF PIK3R2 PIK3R3 RELN SHC4 SPP1 THBS1 THBS2 THBS4 TLN2 TNC TNXB VEGFA VWF
Column: 41598_2025_19453_MOESM4_ESM.xlsx-Cells-_Focal_Adhesion-name

Genes (43): AKT2 ANK2 CD44 COL1A1 COL1A2 CTSL DCN EGFR ESR1 FZD2 FZD4 FZD7 GPC1 HBEGF HGF HSPB2 HSPG2 IGF2 ITPR2 KDR LUM PAK1 PIK3R2 PIK3R3 PLCE1 PLCG2 PRKACB PTPN6 SDC1 SDC2 THBS1 TIAM1 TIMP3 TLR2 TLR4 TWIST1 TWIST2 VEGFA WNT16 WNT5A WNT5B WNT7B WNT9A
Column: 41598_2025_19453_MOESM4_ESM.xlsx-Cells-_Proteoglycans_in_Cancer-name

Genes (35): AMH AMOT AREG BMP2 BMP4 BMPR1A BMPR2 CCN2 CDH1 FGF1 FZD2 FZD4 FZD7 GDF6 GDF7 GLI2 ID2 LEF1 NKD2 PARD6A PPP2R2B PPP2R2C RASSF6 SMAD1 SNAI2 TCF7 TCF7L1 TEAD3 WNT16 WNT5A WNT5B WNT7B WNT9A WWC1 WWTR1
Column: 41598_2025_19453_MOESM4_ESM.xlsx-Cells-_Hippo_Pathway-name

Paper: PMC12514230 (part 1 of 4)
